Paper: PMC8283811 (part 2 of 4)
Source: Rummagene, which extracts columns of genes from supplementary tables. Genes are given as human symbols even where the study used another organism, and not in the table's order.

Column: Table_1.xlsx-A5SS_MATS_JC-GeneID
Caption: of alternative splicing in T24 U11-KI and T24 U11-KO cell lines are presented in **Supplementary Materials**  Click here for additional data file
Genes (2433): AACS AADAT AAMP AASS ABCA5 ABCB8 ABCC3 ABCC4 ABCD4 ABHD11 ABHD14A-ACY1 ABHD17A ABHD3 ABR ABTB1 ACAA1 ACAA2 ACAD9 ACER3 ACO1 ACO2 ACOX1 ACP2 ACSF2 ACSF3 ACTL6A ACTR1B ACTR6 ACY1 ADAM11 ADAM15 ADAM19 ADAMTS10 ADAMTS13 ADAMTS6 ADAMTS7 ADAMTSL5 ADAR ADARB1 ADCY6 ADCY9 ADD1 ADGRA3 ADGRB2 ADGRG1 ADGRV1 ADH5 ADISSP ADNP2 ADPRM ADSL AFDN AFG2B AFMID AFTPH AGK AGPAT1 AHRR AIRIM AKAP8L AKR1A1 AKR1B1 AKT2 AKTIP ALDH16A1 ALDH18A1 ALDH3B1 ALDH7A1 ALDOA ALG13 ALG6 ALG9 ALKBH6 ALMS1 ALPK1 ALS2CL AMDHD2 AMZ2 ANAPC11 ANAPC15 ANAPC4 ANAPC5 ANGPT1 ANKHD1 ANKRD12 ANKRD13B ANKRD17 ANKRD36 ANKRD42 ANKRD54 ANKZF1 ANXA1 ANXA2 ANXA4 ANXA5 AOC2 AP1G1 AP1G2 AP1S3 AP3S2 AP4B1 AP4M1 APAF1 APBA2 APEH APEX1 APLP2 APRT APTX AQR ARAP3 AREL1 ARF1 ARFGAP2 ARFIP1 ARHGAP11A ARHGAP22 ARHGAP26 ARHGAP27 ARHGDIA ARHGEF40 ARHGEF9 ARID4A ARIH1 ARIH2 ARL16 ARL6IP1 ARL6IP4 ARMC10 ARMCX4 ARPC1B ARRB2 ASAH1 ASAP3 ASB9 ASCC1 ASCC2 ASIC1 ASL ASPSCR1 ATAD2 ATAD2B ATF7 ATG13 ATG16L1 ATG2A ATG4C ATG4D ATG9A ATOSA ATP11B ATP13A1 ATP13A2 ATP2C1 ATP5F1A ATP5MC1 ATP5MG ATP5PO ATP6AP1 ATP6V0E2 ATP6V1B1 ATP7A ATP8B3 ATPSCKMT ATXN2 ATXN2L AUP1 AURKA AURKB B4GALT3 B4GALT4 BABAM1 BACC1 BACE1 BACE2 BAG6 BAIAP2 BANP BAX BAZ2A BBS2 BBX BCAP31 BCAR1 BCAS3 BCL2L1 BCL2L11 BCL2L12 BCL3 BCL9 BCLAF3 BCORL1 BCR BCS1L BDH2 BDNF BECN1 BEND7 BICD1 BIRC2 BIRC5 BKGD BLMH BLOC1S6 BLTP1 BLTP2 BLVRB BMP1 BPHL BPTF BRAF BRAT1 BRCA1 BRD8 BRF1 BRMS1 BRPF1 BRSK1 BRWD1 BSCL2 BTAF1 BTF3 BTN2A2 BUB1B BUD13 BUD23 BZW1 BZW2 C12orf43 C12orf57 C14orf93 C18orf21 C18orf54 C19orf47 C1orf35 C5orf22 C6orf136 C8orf76 C9orf78 CABIN1 CABYR CACTIN CALCOCO2 CALD1 CALM3 CAMK2D CAMK2G CAND1 CANX CAPG CAPN1 CAPN10 CAPN2 CAPRIN2 CAPS CARD19 CARD8 CARF CARS1 CARS2 CASK CASP3 CASP8 CASP8AP2 CAST CATSPER1 CBLB CBX1 CCDC125 CCDC136 CCDC14 CCDC150 CCDC159 CCDC191 CCDC24 CCDC57 CCDC66 CCDC7 CCDC78 CCDC82 CCDC88A CCDC90B CCDC91 CCHCR1 CCNB1IP1 CCNC CCNDBP1 CCNG1 CCNL1 CCNL2 CCNQ CCNT2 CD109 CD151 CD163L1 CD274 CD44 CD46 CD79A CD99L2 CDAN1 CDC16 CDC25C CDC37 CDC42SE1 CDC42SE2 CDCA5 CDK10 CDK11A CDK11B CDK16 CDK17 CDK20 CDK5RAP2 CDK5RAP3 CDK7 CDKN1C CDKN2AIP CDPF1 CDS2 CDT1 CENATAC CENPC CENPH CENPK CENPL CENPN CENPT CENPW CENPX CEP120 CEP131 CEP152 CEP164 CEP170 CEP295 CEP41 CEP78 CEP83 CEP95 CERS2 CERS5 CERT1 CES2 CETN3 CFAP20DC CFAP410 CFAP69 CFL2 CGRRF1 CHCHD7 CHD1L CHD2 CHD3 CHD4 CHD8 CHD9 CHEK1 CHEK2 CHIC2 CHID1 CHLSN CHMP1A CHMP4A CHTF18 CIAO3 CIAPIN1 CIC CINP CIRBP CIT CIZ1 CKAP2L CLASRP CLCN5 CLCN7 CLDN12 CLDND1 CLEC16A CLEC2D CLIP1 CLIP2 CLIP4 CLK3 CLK4 CLN3 CLN6 CLN8 CLPTM1 CLPTM1L CLPX CLSTN1 CLSTN3 CLTC CLTCL1 CMTR1 CNBP CNDP2 CNN2 CNOT1 CNOT12 CNOT2 CNOT4 CNOT6 CNOT8 CNPPD1 CNTNAP3 CNTROB COA1 COCH COL27A1 COMMD10 COMMD2 COMMD4 COMMD6 COP1 COPG1 COPG2 COPS3 COPS5 COPS6 COQ6 COQ7 COQ8B CORO1A CORO7 COX4I1 COX7A2 COX7C CPEB2 CPEB3 CPM CPNE1 CPS1 CPSF1 CPSF3 CPSF7 CPT2 CRACR2A CREB3L4 CRELD1 CRK CS CSAD CSDE1 CSF3 CSNK1G2 CSPG5 CSPP1 CSRP1 CSTF1 CTBP1 CTDSP2 CTIF CTNNB1 CTNND1 CTPS1 CTSA CTSB CTSD CTSL CUL2 CUL4A CUL7 CUL9 CUTA CWC25 CXXC1 CYB561 CYB5A CYB5R5 CYBC1 CYLD CYP27B1 CYREN CYRIB DAB2 DAG1 DALRD3 DAP3 DAPK2 DAXX DBF4 DBN1 DBNDD2 DBNL DCAF1 DCAF11 DCTD DCTN1 DCTN2 DCUN1D1 DCUN1D4 DCXR DDB2 DDX17 DDX19A DDX27 DDX39B DDX3X DDX41 DDX46 DDX47 DDX5 DDX51 DDX52 DDX54 DDX56 DECR1 DECR2 DEDD DEDD2 DEF8 DENND10 DENND2B DENND4A DENND4B DENND5A DENND6B DEPDC5 DET1 DFFB DGKA DGKH DGLUCY DHPS DHRS12 DHRS13 DHX29 DHX37 DIMT1 DIS3L2 DISC1 DLG1 DLG4 DLGAP4 DLK2 DLST DMAC2 DMAC2L DMKN DMPK DNA2 DNAAF11 DNAAF3 DNAH14 DNAJA4 DNAJB2 DNAJC11 DNAJC16 DNAJC17 DNAJC19 DNAJC24 DNASE1 DNHD1 DNMT1 DNTTIP1 DOC2A DOCK5 DOCK7 DOCK8 DPAGT1 DPF1 DPH1 DPH2 DPH7 DPM1 DPP3 DPP7 DPY30 DRAP1 DRC9 DRG2 DRP2 DSN1 DST DTYMK DUS1L DUS3L DUS4L DVL1 DVL2 DVL3 DYNC1H1 DYNC2I1 DZIP3 E2F4 E2F8 E4F1 ECHDC1 ECHDC2 ECI1 ECM1 ECSIT ECT2 EDA EDC4 EEF1AKMT2 EEF1AKMT3 EEF1D EEF1G EEF2K EEF2KMT EFEMP1 EFEMP2 EFHC1 EFR3A EFTUD2 EGFLAM EGLN2 EHBP1 EHMT1 EHMT2 EIF1AD EIF2B5 EIF2D EIF3F EIF3G EIF3K EIF4A1 EIF4B EIF4ENIF1 EIF4G1 EIF4G2 EIF5 EIF6 ELAC2 ELMO2 ELMOD3 ELOVL1 ELOVL7 ELP4 ELP5 ELP6 EMC1 EMC4 EME1 EML2 EMP3 ENGASE ENSA ENTPD4 ENTPD5 ENTR1 ENY2 EOGT EOLA1 EOLA2 EPB41 EPB41L2 EPN2 EPS15L1 EPS8L2 ERAL1 ERAP2 ERBB2 ERBIN ERC1 ERCC3 ERCC8 ERGIC2 ERMAP ESAM ESPL1 ETF1 ETFRF1 EVA1C EVPL EWSR1 EXD3 EXO1 EXOC3 EXOG EXOSC1 EXOSC10 EXOSC2 EXOSC9 EZH1 EZH2 FAABTP FAAP100 FAAP20 FADS3 FAHD2A FAHD2B FAM114A2 FAM133B FAM149B1 FAM171A2 FAM185A FAM193A FAM193B FAM219A FAM219B FAM221A FAM227A FAM50A FAM53C FAM81A FAM86B1 FAM91A1 FANCA FANCI FANCL FAR1 FARSA FASTK FASTKD4 FAT1 FBF1 FBL FBLIM1 FBXL12 FBXL19 FBXL2 FBXL3 FBXL6 FBXO27 FBXO38 FBXW2 FBXW5 FCF1 FCGRT FCSK FDX2 FDXR FECH FERMT1 FGFR1 FGFR4 FHIP1B FHIP2B FIBP FIGNL1 FIP1L1 FKBP10 FKBP1B FKRP FLACC1 FLAD1 FLII FLNB FLOT1 FLOT2 FMNL1 FNDC3A FNTA FNTB FOCAD FOXN3 FPGS FPGT FRMD5 FRMD6 FSD1 FTSJ1 FTSJ3 FUZ FXR2 FXYD5 FZR1 GAA GABPB1 GADD45B GALE GALT GANAB GAPDH GAPVD1 GARNL3 GART GATD1 GBP3 GCDH GCFC2 GCNT2 GDAP1 GEMIN2 GET1 GGA1 GGA2 GGCX GIGYF2 GIT1 GIT2 GLOD4 GLTP GMFB GMIP GMPPA GMPR2 GNAS GNB2 GNB3 GNL3 GNPAT GNPDA1 GOLGA1 GOLGA3 GOLGB1 GON4L GORASP1 GORASP2 GOSR1 GOSR2 GOT2 GPAT4 GPI GPN3 GPR107 GPR108 GPRASP3 GPS1 GRHL1 GRHPR GRINA GRK2 GRN GSDMD GSKIP GSS GSTCD GSTK1 GSTZ1 GTF2B GTF2H1 GTF2H2C GTF3C1 GTF3C4 GUK1 GUSB GYG1 HACL2 HADH HADHA HAGHL HAP1 HARS1 HAUS1 HAUS4 HAUS7 HAX1 HCLS1 HDAC10 HDAC6 HDAC7 HDAC9 HDGF HDHD2 HDLBP HEATR6 HECTD1 HECTD3 HECTD4 HEMK1 HERC1 HERPUD2 HEXA HEXD HEY1 HIPK1 HLA-A HLCS HM13 HMBS HMCN1 HMG20A HMGA1 HMGN1 HMGN2 HMGN3 HMOX2 HNRNPA1 HNRNPC HNRNPH1 HNRNPH3 HNRNPLL HNRNPM HNRNPU HOOK2 HP1BP3 HPCAL1 HPS1 HPS4 HPS5 HSCB HSD17B10 HSD17B4 HSD17B7 HSD3B7 HSF1 HSF2BP HSF4 HSPA9 HSPD1 HTR7 HTRA2 HUS1 HUWE1 HYI HYOU1 IBTK IDH3A IDH3B IDH3G IDUA IFI16 IFI27L1 IFI35 IFI44 IFI6 IFT22 IFT52 IFT56 IFT80 IFT81 IFTAP IKBKB IKZF2 IL17RC IL17RD IL1B IL32 IL4I1 IL6ST IL7 ILF2 ILKAP IMMP1L IMMT IMP4 IMPA2 IMPDH1 INCENP ING4 ING5 INIP INO80E INPP4A INPP4B INPP5B INPP5J INPP5K INTS1 INTS11 INTS14 INTS2 INTS6L INTS7 IP6K2 IPO4 IQCB1 IQCJ-SCHIP1 IRAK4 IREB2 IRF2 IRF2BP2 IRF3 IRF5 IRF9 ISOC1 IST1 ISY1 ITCH ITFG1 ITFG2 ITGA3 ITGB1 ITGB1BP1 ITPA ITPR1 ITSN1 IVD IZUMO4 JADE2 JKAMP JMJD7-PLA2G4B JMJD8 JPT1 JPT2 JTB KANK2 KANSL2 KAT2A KAT6A KAT6B KBTBD2 KCNK2 KCTD9 KDM2A KDM5C KDM6A KDM8 KHDRBS1 KHSRP KIAA0513 KIAA0586 KIAA1191 KIAA1671 KIF21A KIF22 KIF2A KIFC3 KIZ KLC1 KLF7 KLHDC2 KLHDC4 KLHDC8B KLHL17 KLHL24 KLHL36 KMT2A KMT2C KNSTRN KPNA6 KRABD3 KRABD4 KREMEN1 KRI1 KRIT1 KRT7 KRT8 KTN1 L2HGDH LAMTOR4 LARP1 LARP7 LARS1 LAT2 LCLAT1 LCMT1 LDAH LETMD1 LGALS3BP LGMN LIAS LIG1 LIME1 LIN37 LIN54 LINS1 LLGL1 LMF1 LMLN LNPK LONP1 LPCAT3 LRCH3 LRRC28 LRRC49 LRRC51 LRRK1 LRSAM1 LSM1 LSS LTBP4 LTK LYN LYSMD4 LZTR1 MAD2L2 MADD MAEA MAGIX MAN1B1 MAN2A2 MAN2C1 MAP2K6 MAP3K12 MAP3K20 MAP3K3 MAP3K4 MAP3K9 MAP4 MAP4K4 MAPK12 MAPK3 MAPK8IP3 MAPKAP1 MAPKAPK5 MAPKBP1 MAPRE3 MARCHF6 MARS1 MAT2B MATCAP1 MATR3 MAU2 MBD1 MBD4 MBD5 MCCC2 MCM4 MCM7 MCM8 MCMBP MCOLN3 MCRIP2 MDGA1 MDH1B MDH2 MDK MDM2 MDP1 MECOM MECR MED12 MED15 MED22 MED23 MEN1 MERTK METTL17 METTL23 METTL26 METTL3 METTL4 METTL8 MFF MFSD11 MFSD2A MGA MGAT4B MGLL MGME1 MGST1 MIA2 MIB2 MICAL2 MICALL1 MICALL2 MID1 MID2 MIER1 MIGA1 MIGA2 MIIP MINDY2 MINK1 MITD1 MITF MKNK1 MLF2 MLH1 MLKL MLX MMP11 MMS19 MOB4 MOK MON2 MORC2 MOV10 MPHOSPH6 MPHOSPH9 MPI MPP1 MPP2 MPPE1 MPRIP MPV17 MRE11 MRI1 MRNIP MRPL11 MRPL2 MRPL21 MRPL24 MRPL28 MRPL38 MRPL42 MRPL43 MRPL52 MRPL55 MRPL9 MRPS11 MRPS2 MRPS23 MRRF MRTFA MRTFB MSH5 MSH6 MST1 MSTO1 MT1X MTA1 MTA3 MTARC1 MTCH1 MTERF1 MTERF4 MTF2 MTG1 MTG2 MTHFSD MTIF2 MTMR2 MTO1 MTRES1 MTRF1L MTRR MTX1 MUS81 MUTYH MVD MX1 MXI1 MYB MYCBP2 MYL5 MYL6 MYL6B MYL7 MYO10 MYO18A MYO19 MYO9A MYO9B MZF1 N4BP2L2 NAA10 NAA16 NAA38 NAA40 NAA50 NAA60 NAB1 NABP1 NACA NADK NADSYN1 NAE1 NAGPA NALCN NAP1L1 NAPA NAPRT NARF NAT9 NBPF26 NBPF3 NBPF9 NCAPG NCBP2 NCBP3 NCDN NCEH1 NCK1 NCKAP1 NCKIPSD NCOA3 NCOR1 NCOR2 NDRG4 NDUFA10 NDUFA13 NDUFA3 NDUFAF6 NDUFAF7 NDUFB10 NDUFS1 NDUFS5 NDUFS7 NDUFS8 NDUFV1 NDUFV2 NECAB3 NECAP1 NECAP2 NEDD1 NEDD4L NEIL2 NEK11 NEK3 NELFCD NELFE NEMP1 NETO2 NEURL4 NF2 NFAT5 NFATC1 NFE2L1 NFE2L2 NFIB NFKBIL1 NFRKB NFS1 NFU1 NGLY1 NHEJ1 NICN1 NIT2 NKAPD1 NKIRAS1 NLE1 NLN NLRC5 NLRP1 NMD3 NME3 NME4 NME6 NME7 NMRAL1 NOAZFP NOB1 NOC2L NOL3 NOL6 NOL8 NOLC1 NOP2 NOP53 NOP56 NOSIP NPAS2 NPEPPS NPHP1 NPHP3 NPIPA1 NPIPB4 NPIPB5 NPLOC4 NPRL2 NR1H2 NR3C1 NR3C2 NRM NRP1 NRP2 NRXN3 NSD1 NSD2 NSD3 NSMCE2 NSUN4 NT5C NT5C3B NT5DC2 NT5M NTAN1 NTMT1 NUB1 NUBP2 NUCB1 NUCB2 NUDT1 NUDT12 NUDT16L1 NUDT17 NUDT22 NUDT4 NUMA1 NUP35 NUP50 NUP62 NUP98 NVL NXPE3 OBSL1 OCIAD1 ODF2 OGFOD1 OGFOD2 OGFOD3 OPA1 OPN3 OS9 OSBPL1A OSBPL2 OSBPL3 OSBPL5 OSGEP OSGEPL1 OTUB1 OTUD5 OTULIN P4HA2 P4HB P4HTM PABPC1 PABPC4 PACRGL PACS2 PAFAH1B1 PAK4 PAN2 PANK2 PARD3 PARD3B PARK7 PARL PARP1 PARP10 PARP14 PARP2 PARP6 PARP9 PARPBP PASK PAX6 PAX8 PAXBP1 PAXIP1 PAXX PBK PBRM1 PBX4 PCBP2 PCBP4 PCCB PCGF2 PCID2 PCK2 PCM1 PCMT1 PCMTD1 PCNT PCNX4 PCTP PCYT2 PDCD2L PDCD6 PDE4DIP PDGFRB PDLIM2 PDXDC1 PDXK PDZD4 PEA15 PEAR1 PELP1 PER3 PES1 PEX1 PEX10 PEX5 PFDN5 PFKFB4 PFKL PFKM PFN2 PGAP2 PGAP3 PGGHG PGM3 PHACTR4 PHB1 PHC1 PHC2 PHC3 PHF1 PHF5A PHGDH PHKA2 PHKG2 PHLDB1 PHOSPHO2 PHPT1 PHRF1 PHYH PI4KA PIAS3 PIDD1 PIGA PIGG PIGH PIGN PIGQ PIGT PIGU PIH1D1 PILRB PIMREG PIN1 PITRM1 PKM PKMYT1 PLAU PLCD1 PLCD3 PLD2 PLD3 PLEC PLEKHB2 PLEKHG3 PLEKHH2 PLEKHH3 PLEKHM1 PLEKHM2 PLIN3 PLK3 PLK4 PLOD3 PLPBP PLPP5 PLPPR2 PLRG1 PLSCR3 PLXNB1 PLXNB2 PLXND1 PMFBP1 PML PMPCB PNISR PNKP PNP PNPLA2 PNPLA4 PNPLA6 PNPLA8 PNPO PNPT1 POFUT2 POGLUT1 POLD1 POLD3 POLE3 POLG POLI POLL POLM POLR1C POLR2E POLR2F POLR2G POLR2I POLR2J3 POLR3C POLR3H POMT1 POMT2 PON2 POP4 POP5 POPDC3 PPA2 PPFIA1 PPFIBP1 PPIA PPIE PPIF PPIH PPM1K PPME1 PPOX PPP1CC PPP1R12A PPP1R37 PPP1R7 PPP1R9A PPP2CB PPP2R2A PPP2R2D PPP2R3C PPP4C PPP4R3A PPP6R3 PPT1 PQBP1 PRC1 PRDM10 PRDX1 PREB PRKAG1 PRKCSH PRKD2 PRKG2 PRKRA PRMT1 PRMT5 PRMT7 PROSER3 PRP4K PRPF31 PRPF38A PRPS2 PRPSAP2 PRRC2C PSEN1 PSMA4 PSMA6 PSMA7 PSMC3 PSMC3IP PSMC6 PSMD1 PSMD11 PSMD4 PSMD6 PSMD8 PSMD9 PSME1 PSME2 PSME3 PSPH PSRC1 PTBP3 PTCD2 PTGES2 PTGES3 PTGS1 PTK2 PTK2B PTK7 PTMA PTOV1 PTPA PTPN13 PTPN18 PTPN4 PTPRE PTPRF PTPRU PUM1 PUS7 PUS7L PVR PYROXD1 PYROXD2 QARS1 QPRT QTRT1 QTRT2 R3HDM1 R3HDM4 RAB15 RAB34 RAB3IP RAB5IF RAB7A RABGAP1 RABGAP1L RABGGTA RABGGTB RABL2B RABL6 RACGAP1 RACK1 RAD50 RAD51 RAD51AP1 RAD51C RAD52 RAD9A RAI14 RALB RALGAPA1 RALGDS RALGPS1 RALY RAN RANBP3 RAP1B RAP1GDS1 RAPGEF2 RASA4 RB1CC1 RBBP5 RBCK1 RBIS RBM10 RBM3 RBM4 RBM41 RBM5 RBM8A RBMS1 RBMS2 RCAN3 RCC1 RCHY1 RCN1 RDH11 RDH13 RECQL RECQL4 RELA RELL2 REPS1 RERE RETSAT REX1BD RFC2 RFC5 RFNG RFX5 RGL2 RGP1 RHBDF1 RHEBL1 RHNO1 RHOC RHOT2 RIMS1 RINT1 RIOK3 RIPOR1 RLIG1 RMND1 RMND5B RMP64 RNASEK RNASET2 RNF123 RNF126 RNF13 RNF145 RNF146 RNF167 RNF170 RNF185 RNF187 RNF19A RNF214 RNF215 RNF220 RNF25 RNF31 RNF38 RNPEP RNPS1 RO60 ROBO3 ROCK2 ROGDI RPAIN RPE RPGR RPL10 RPL10A RPL12 RPL13 RPL13A RPL17 RPL18A RPL21 RPL28 RPL3 RPL30 RPL31 RPL35A RPL41 RPL6 RPL7A RPL7L1 RPLP0 RPP21 RPP25L RPP30 RPS11 RPS12 RPS15A RPS16 RPS19 RPS2 RPS25 RPS26 RPS3 RPS3A RPS6KA4 RPS6KB2 RPS6KL1 RPS8 RPSA RPUSD1 RPUSD3 RRAS2 RREB1 RRM1 RRP1 RRP8 RSAD1 RSKR RSL24D1 RSRC1 RSRC2 RTF2 RTN2 RUSC1 RUSF1 RWDD2B RWDD3 SACM1L SAFB2 SALL4 SAMD9L SART3 SASH1 SAT2 SCAMP3 SCAP SCAPER SCARB1 SCARB2 SCART1 SCN3A SCN8A SCN9A SCNN1A SCO1 SCRN2 SDHB SDHC SDR39U1 SEC11C SEC14L2 SEC31A SEC61G SELENOF SELENOH SELENOW SEMA4B SEMA4G SEPTIN10 SEPTIN2 SERF2 SERGEF SERPINB8 SESTD1 SETD2 SETD6 SETDB1 SF1 SFSWAP SFXN2 SGCB SGCE SGO1 SH2B1 SH2D5 SH3BP2 SH3D19 SH3GL1 SH3GLB1 SH3RF2 SH3TC2 SH3YL1 SHISA5 SHKBP1 SHMT2 SHPRH SHROOM1 SIGIRR SIGMAR1 SIRT2 SIRT3 SIRT6 SKIC2 SKIL SKP1 SLC11A2 SLC12A4 SLC12A6 SLC12A7 SLC17A9 SLC22A17 SLC25A1 SLC25A14 SLC25A19 SLC25A22 SLC25A3 SLC25A35 SLC25A37 SLC25A38 SLC25A39 SLC26A6 SLC29A1 SLC2A4RG SLC2A6 SLC33A1 SLC35A2 SLC35B1 SLC35H1 SLC36A4 SLC37A4 SLC38A9 SLC39A11 SLC39A13 SLC41A3 SLC44A2 SLC4A7 SLC50A1 SLC52A2 SLC5A6 SLC6A9 SLC75A1 SLC7A6 SLC8B1 SLC9A6 SLFN11 SLIRP SLTM SLU7 SLX9 SMARCA1 SMARCA2 SMARCA4 SMARCAL1 SMARCB1 SMARCC2 SMARCD2 SMARCD3 SMARCE1 SMC4 SMC6 SMG1 SMG7 SMG9 SMIM29 SMIM7 SMPD1 SMPD4 SMUG1 SNAP23 SND1 SNF8 SNRNP70 SNRPA SNRPD3 SNRPN SNX11 SNX14 SNX15 SNX17 SNX21 SNX25 SORBS3 SOX5 SP100 SPACA6 SPAG4 SPAG5 SPAG8 SPATA20 SPATA7 SPC24 SPDL1 SPECC1 SPEF2 SPEG SPG7 SPHK1 SPIDR SPIN3 SPINT1 SPOCD1 SPRED3 SPSB3 SPTAN1 SREBF1 SREK1 SRP14 SRRM1 SRSF1 SRSF2 SRSF5 SRSF7 SS18 SS18L1 SSBP4 SSH3 SSNA1 SSR2 SSR3 SSX2IP ST3GAL3 ST3GAL4 ST6GALNAC6 ST7 STARD10 STARD3 STARD4 STARD7 STARD9 STAT2 STAT3 STAT6 STING1 STK11IP STK16 STK25 STK36 STK38L STK40 STOX1 STPG1 STRADA STRN4 STT3A STUB1 STX10 STX16 STX4 STX5 STXBP2 SUCLG1 SUMF2 SUMO3 SUN2 SUOX SUPT7L SURF2 SUV39H2 SVIL SYNGR1 SYNJ2 SYTL2 SYVN1 SZT2 TACC1 TACC2 TADA2A TAF1 TAF15 TAF1D TAF6 TAF9B TAFAZZIN TALDO1 TANC2 TANGO2 TARBP2 TARDBP TASP1 TATDN1 TAX1BP1 TBC1D8 TBCB TBCD TBCE TBCK TBL2 TBL3 TBXAS1 TCEAL1 TCEAL3 TCEAL4 TCF25 TCF3 TCF4 TCF7 TCF7L2 TCIRG1 TCTN1 TCTN2 TDP1 TDRKH TEAD2 TECPR1 TECR TENT5A TEX9 TFDP1 TFG TFRC TGFB1I1 THAP5 THAP9 THBS3 THBS4 THNSL1 THOC1 THOC2 THOC5 THOC6 THOC7 THOP1 THRB TIA1 TIMELESS TIMM50 TINAGL1 TIRAP TJAP1 TLE1 TLE3 TLL1 TM2D3 TM6SF1 TM7SF2 TM9SF1 TMBIM4 TMBIM6 TMCO6 TMEM106C TMEM126A TMEM126B TMEM128 TMEM134 TMEM147 TMEM150A TMEM161A TMEM161B TMEM168 TMEM175 TMEM177 TMEM208 TMEM218 TMEM230 TMEM245 TMEM254 TMEM255B TMEM258 TMEM33 TMEM52 TMEM67 TMEM68 TMEM9 TMEM94 TMEM98 TMF1 TMTC1 TMTC3 TMTC4 TMUB2 TMX1 TMX3 TNFAIP2 TNFRSF10B TNIP1 TNNT1 TNRC18 TNRC6C TNS2 TOM1 TOP3A TOP3B TOP6BL TOX4 TP53I13 TP53I3 TPM1 TPP1 TPP2 TPRKB TRA2A TRAF4 TRAIP TRAPPC11 TRAPPC14 TRAPPC2 TRAPPC4 TRAPPC6A TRAPPC6B TRERF1 TRIM16 TRIM23 TRIM24 TRIM3 TRIM45 TRIM7 TRIO TRIT1 TRMT1 TRMT10B TRMT11 TRMT2B TRMT6 TRNT1 TROAP TRPM4 TRPM7 TRPT1 TRRAP TSC1 TSC2 TSEN15 TSEN34 TSG101 TSLIG1 TSN TSPAN17 TSR1 TSTD2 TTC1 TTC14 TTC19 TTC23 TTC31 TTC5 TTC8 TTF2 TTI1 TTLL13 TTLL3 TTLL4 TTPAL TUBG1 TUBGCP4 TUBGCP6 TVP23B TVP23C TWNK TXNDC17 TXNDC9 TXNRD1 TXNRD2 TYW5 U2AF1 U2AF1L4 U2AF2 U2SURP UBAP2L UBE2H UBE2I UBE2J2 UBE2N UBE2T UBE2V1 UBE2Z UBE3A UBE3B UBE3D UBE4A UBL5 UBN1 UBQLN1 UBR1 UBR3 UBTF UBXN1 UBXN6 UBXN8 UFD1 UFM1 UFSP2 UHMK1 UIMC1 ULK3 UMPS UNC45A UNKL UPF1 UPP1 UPRT UQCC1 UQCRH UROD USB1 USF1 USP13 USP19 USP21 USP32 USP34 USP37 USP4 USP43 USP48 USP5 USP53 USP54 USP7 USP8 USP9X UTP4 VAMP4 VAMP7 VARS1 VARS2 VCF2 VCL VCPKMT VEGFA VEZT VIM VMA12 VMO1 VPS28 VPS29 VPS50 VPS53 VRK3 VSTM1 WAC WASHC4 WASHC5 WBP1 WBP2 WDR18 WDR19 WDR26 WDR31 WDR35 WDR4 WDR41 WDR45 WDR46 WDR47 WDR53 WDR73 WDR74 WDR83 WDR90 WDR91 WHR1 WIPF2 WIPI2 WNK1 WT1 WWC1 WWC2 XBP1 XPNPEP1 XPO1 XPO5 XPOT XRRA1 YAP1 YBEY YBX3 YDJC YIF1B YIPF3 YJU2B YPEL5 YTHDF2 YWHAE YY1AP1 ZBED11 ZBTB35 ZBTB44 ZC3H11A ZC3H14 ZC3H18 ZC3H7A ZC3HAV1 ZCCHC17 ZCRB1 ZCWPW1 ZDHHC13 ZDHHC14 ZDHHC16 ZDHHC3 ZDHHC4 ZFAND1 ZFAND2B ZFP90 ZFPL1 ZFYVE19 ZFYVE27 ZGPAT ZHX3 ZKSCAN8 ZMAT2 ZMYM1 ZMYM3 ZMYM5 ZMYND15 ZMYND8 ZNF101 ZNF148 ZNF160 ZNF180 ZNF195 ZNF202 ZNF207 ZNF227 ZNF230 ZNF232 ZNF24 ZNF266 ZNF276 ZNF280D ZNF283 ZNF3 ZNF30 ZNF302 ZNF33A ZNF34 ZNF341 ZNF35 ZNF354B ZNF37A ZNF383 ZNF384 ZNF398 ZNF41 ZNF410 ZNF415 ZNF446 ZNF461 ZNF527 ZNF528 ZNF544 ZNF550 ZNF552 ZNF558 ZNF559 ZNF559-ZNF177 ZNF561 ZNF585B ZNF592 ZNF596 ZNF598 ZNF610 ZNF613 ZNF621 ZNF641 ZNF649 ZNF652 ZNF653 ZNF664 ZNF669 ZNF688 ZNF692 ZNF695 ZNF7 ZNF707 ZNF740 ZNF75D ZNF79 ZNF791 ZNF821 ZNF827 ZNF839 ZNF846 ZNG1F ZNHIT1 ZRANB3 ZSCAN25 ZSCAN26 ZSCAN5A ZSCAN9 ZSWIM8 ZWINT ZXDC ZZEF1
